Paper: PMC4286279
Source: Rummagene, which extracts columns of genes from supplementary tables. Genes are given as human symbols even where the study used another organism, and not in the table's order.

Column: ehp.1408437.nxml--Treatment_gene
Caption: and Gen. The top five induced and repressed genes by treatment are listed in **Table 1**  Fold change of the top five induced and repressed genes by treatmentDexPRR16GMPRPNMTTDRD9PER1FRMD4ATMEM191BNEUROG1ELF5ZNF775GenCACNA1IMSMBNPPCALPPL2CA12FOXB1ATN1SYNPOGRIN1Dex + GenMICALCLCAMPDHRS3SP5
Genes (24): ALPG, ATN1, CA12, CACNA1I, CAMP, DHRS3, ELF5, FOXB1, FRMD4A, GEN1, GMPR, GRIN1, MICAL2, MSMB, NEUROG1, NPPC, PER1, PNMT, PRR16, SP5, SYNPO, TDRD9, TMEM191B, ZNF775
